Paper: PMC9740614
Source: Rummagene, which extracts columns of genes from supplementary tables. Genes are given as human symbols even where the study used another organism, and not in the table's order.

Column: ijms-23-15097.nxml--Protein
Caption: cerebral aging, five up-regulated proteins in the cortical area were identified and listed in **Table 2**  MS-identified hippocampal proteins in SAMR1 and SAMP8NADH dehydrogenase [ubiquinone] iron-sulfur protein 3, mitochondrialCOX5BCYB5ITM2BRL40
Genes (5): PDXK STMN1 CRYM PGAM1 DUSP3
